Paper: PMC6941053
Gene lists read by software from the paper's tables and supplementary files (Rummagene). Names were converted to human gene symbols, whatever the organism studied; row order is not kept.

Column: ijms-20-06157.nxml--Target_Inhibition_DUSPs
Caption: inhibiting phosphatases are being investigated to address diseases in which JNK signaling is abnormal (**Table 2**)  DUSP inhibitorsDUSP8DUSP14DUSP1, DUSP6, DUSP14DUSP1, DUSP6DUSP1, DUSP6, CDC25BDUSP1DUSP3DUSP10DUSP22
Genes (6): DUSP8, DUSP10, DUSP3, DUSP22, DUSP14, DUSP1
